Source: Rummagene, which extracts columns of genes from supplementary tables. Genes are given as human symbols even where the study used another organism, and not in the table's order.

Genes (6): ACOX1 FADS1 FADS2 FASN MLXIPL SCD
Column: main.nxml-Table_12-Unnamed_0

Paper: PMC12757513
